Paper: PMC7578104
Gene lists read by software from the paper's tables and supplementary files (Rummagene). Names were converted to human gene symbols, whatever the organism studied; row order is not kept.

Column: 41467_2020_19041_MOESM3_ESM.xlsx-Supplementary_Figure7-Unnamed_1
Genes (24): ABCB1, ABCC2, ABCG2, AFP, CDX1, CDX2, CFTR, CYP1A2, CYP2B6, CYP2C19, CYP2C9, CYP2E1, CYP3A4, DLK1, EPCAM, HNF4A, KRT19, OLFM4, SI, TFF3, UGT1A1, UGT1A6, UGT2B15, UGT2B4
